Paper: PMC10284065
Source: Rummagene, which extracts columns of genes from supplementary tables. Genes are given as human symbols even where the study used another organism, and not in the table's order.

Column: ERJ-01667-2022.Tables.xlsx-S6-GWAS_lookups-Unnamed_2
Genes (5): FUT2 MUC2 NELL1 NKX3-1 OCIAD1

Column: ERJ-01667-2022.pdf-13-Unnamed_11
Genes (7): C4A C4B CFB NELFE SKIC2 TNXB WHR1

Column: ERJ-01667-2022.pdf-13-Unnamed_17
Genes (5): COL11A2 HSD17B8 RXRB SLC39A7 VPS52

Column: ERJ-01667-2022.pdf-13-Unnamed_19
Genes (5): CUTA KIFC1 PHF1 SYNGAP1 ZBTB9

Column: ERJ-01667-2022.pdf-14-Unnamed_2
Genes (6): BIN3 CNGA1 EGR3 NFXL1 NIPAL1 PEBP4

Column: ERJ-01667-2022.pdf-14-Unnamed_3
Genes (5): RHOBTB2 TEC TNFRSF10B TNFRSF10C TXK

Column: ERJ-01667-2022.pdf-14-Unnamed_15
Genes (11): BRD2 DUSP8 HLA-DOA HLA-DPA1 HLA-DPB1 KRTAP5-1 KRTAP5-2 KRTAP5-3 KRTAP5-4 KRTAP5-5 MOB2

Column: ERJ-01667-2022.pdf-14-COL11A2
Genes (8): CTSD HSD17B8 IFITM10 RXRB SLC39A7 SYT8 TNNI2 VPS52
